Paper: PMC12264429
Gene lists read by software from the paper's tables and supplementary files (Rummagene). Names were converted to human gene symbols, whatever the organism studied; row order is not kept.

Column: bqaf114.nxml-Table_2-Antibody
Genes (5): SOX10, CHGA, VIM, SYP, NES

Column: bqaf114.nxml-Table_3-Antibody
Genes (7): VIM, TH, CHGA, PNMT, TUBB3, NES, SYP
